Paper: PMC11186056
Gene lists read by software from the paper's tables and supplementary files (Rummagene). Names were converted to human gene symbols, whatever the organism studied; row order is not kept.

Column: ADVS-11-2401611-s002.pdf-3-Name
Genes (6): TCEAL1, CD8A, CD4, BBC3, DAPK3, STING1
